Gene lists read by software from the paper's tables and supplementary files (Rummagene). Names were converted to human gene symbols, whatever the organism studied; row order is not kept.

Genes (8): HTR1E, PSMD1, RPS20, RPS13, RPS27, RPS16, RPS15, RPS26
Column: Supplementary_file_1.docx-1-First_priority

Paper: PMC12459661
